Paper: PMC2908611
Gene lists read by software from the paper's tables and supplementary files (Rummagene). Names were converted to human gene symbols, whatever the organism studied; row order is not kept.

Column: pone.0011712.s008.xls-Gene_names-mTOR
Caption: publication [9]. All pathway lists and references are provided in the Supplemental Data as **Gene Lists S1**  Gene lists for all pathways with probe sets.(1.09 MB XLS)  Click here for additional data file
Genes (9): MTOR, FKBP1A, EIF4EBP1, EIF4B, EIF4G1, RPS6KB1, EIF4E, RHEB, AKT1

Column: pone.0011712.s008.xls-Gene_names-cell_cycle_-
Genes (7): ATM, BRCA1, BAX, RBL2, TP53, CDKN2B, RBL1

Column: pone.0011712.s008.xls-Gene_names-interferon
Genes (8): IFNA5, IFNA2, IFNB1, IFNK, IFNA1, IFNA4, IFNA8, IFNG

Column: pone.0011712.s008.xls-Gene_names-IL_-_stimulating
Genes (24): TXLNA, IL36G, IL17A, IL1A, IL2, IL15, IL18, IL12A, IL36RN, IL21, IL17C, CXCL8, IL25, IL36B, IL37, IL36A, IL11, IL17B, IL38, IL9, IL3, IL7, IL12B, IL1B

Column: pone.0011712.s008.xls-Gene_names-IL_-_suppresive
Genes (7): IL13, IL19, IL4, IL5, IL22, IL6, IL10

Column: pone.0011712.s008.xls-Gene_names-EGFR
Genes (12): CBL, GRB2, BCAR1, GAB1, EGF, NUP62, SHC1, EPS8, HBEGF, RPS6KA5, NCK2, EGFR

Column: pone.0011712.s008.xls-Gene_names-PDGF
Genes (5): PLAT, PDGFA, PDGFB, PDGFRA, BCAR1

Column: pone.0011712.s008.xls-Gene_names-angiogenesis
Genes (12): FGF1, VEGFA, FGF2, FGF6, PGF, TNNT1, EREG, ERAP1, JAG1, VEGFC, VEGFD, IL18

Column: pone.0011712.s008.xls-Gene_names-hypoxia
Genes (7): ARNT2, MT3, CREBBP, EP300, ANGPTL4, HIF1A, PRKAA1

Column: pone.0011712.s008.xls-Gene_names-AKT_PI3K
Genes (19): PRKCA, PIK3CA, PRKCZ, GRB10, PDK2, HSPB1, GRB2, AKT2, PIK3R1, PIK3CG, AKT3, PRKCB, PIK3R2, TCL1A, AKT1, MTCP1, PDPK1, PIK3R3, ILK

Column: pone.0011712.s008.xls-Gene_names-IGF-1
Genes (12): SRF, SHC1, RAF1, IGF1, IGF1R, GRB2, HRAS, PTPN11, CSNK2A1, ELK1, IRS1, RASA1

Column: pone.0011712.s008.xls-Gene_names-PTEN
Genes (10): PTEN, GRB2, SHC1, FOXO3, PTK2, FASLG, ILK, CDKN1B, ITGB1, RBL2

Column: pone.0011712.s008.xls-Gene_names-pro-apoptosis
Genes (15): CASP1, TRAF3, TNFRSF11B, TRADD, TNFRSF1A, TRAF4, FADD, TNFRSF10B, DAPK1, TNFRSF10A, TNFRSF21, FAS, CRADD, TRAF2, TNFRSF25

Column: pone.0011712.s008.xls-Gene_names-anti-apoptosis
Genes (23): BNIP2, BFAR, BCL2, IGF1R, BCL2L10, BCL2L2, BNIP1, CFLAR, BCL2L1, NAIP, BIRC6, BNIP3, XIAP, BCL2A1, TNF, CD27, BIRC3, BRAF, BIRC2, BAG3, BAG1, AKT1, MCL1

Column: pone.0011712.s008.xls-Gene_names-chemokine
Genes (25): CCL8, CCL3, CXCL1, CXCL6, CCL13, CXCL5, CXCL9, CCL2, CCL15, CCL16, CCL4, CXCL13, CXCL3, CCR1, CCL5, CXCL12, CCL18, CCL1, CCL19, CXCL10, CCL17, CCL7, CCL11, CXCL2, CXCL11

Column: pone.0011712.s008.xls-Gene_names-Unnamed_15
Genes (14): CCR8, CXCR6, CCR4, CCR5, CCRL2, CCR10, CXCR5, CCR7, CCR6, CXCR4, CYFIP2, CCR3, CXCR3, CCR2

Column: pone.0011712.s008.xls-Gene_names-cell_cycle
Genes (25): CDK6, MCM5, SUMO1, DIRAS3, MCM3, SKP2, CCNE1, MCM4, CDK4, CCND1, PCNA, ABL1, BCCIP, UBA1, CDKN1B, ANAPC4, ANAPC2, CDC34, CUL1, CUL2, BIRC5, RPA3, CUL3, MCM2, CDKN3

Column: pone.0011712.s008.xls-Gene_names-Unnamed_17
Genes (25): SERTAD1, MNAT1, CCNG1, CCNT2, CCNB1, CCNH, CCNF, HERC5, DDX11, CCNT1, MRE11, RAD51, CKS2, GTSE1, GTF2H1, CDC20, DNM2, CCNB2, CDK7, CKS1B, KPNA2, CDK5R1, CDK5RAP1, CDKN3, CDC16

Column: pone.0011712.s008.xls-Gene_names-NFKB
Genes (22): TNFRSF10A, TLR8, TLR4, LTBR, TICAM1, TLR2, TNFSF10, TNFRSF10B, TLR1, TNF, F2R, CXCL8, HTR2B, MYD88, TNFRSF1A, CD40, SLC20A1, IL1B, TLR3, TLR6, FASLG, TICAM2

Column: pone.0011712.s008.xls-Gene_names-notch
Genes (12): DLL1, ADAM10, PSEN1, DTX1, HEY1, HES2, JAG1, HEY2, PSEN2, JAG2, PSENEN, HES1

Column: pone.0011712.s008.xls-Gene_names-JAK_STAT
Genes (11): STAT5B, STAT6, STAT3, JAK2, TYK2, JAK3, JAK1, STAT2, STAT4, STAT5A, STAT1

Column: pone.0011712.s008.xls-Gene_names-TGFB
Genes (8): SMAD1, TGFB3, SMAD3, SMAD4, SMAD2, TGFB2, TGFB1, SMAD5

Column: pone.0011712.s008.xls-Gene_names-hedgehog
Genes (22): SUFU, CDON, RMC1, PTCHD1, NPC1L1, HHIP, PTCH1, SIAH1, PTCHD4, DHH, GLI2, PTCHD3, PTCH2, DISP3, GLI3, IHH, GLI1, SHH, NPC1, SMO, HHAT, GSK3B

Column: pone.0011712.s008.xls-Gene_names-Unnamed_23
Genes (12): GLI3, SMO, FKBP8, GLI2, IFT52, FGF9, SHH, CEP76, PTCH1, HHIP, GLI1, OTX2

Column: pone.0011712.s008.xls-Gene_names-Wnt
Genes (23): WNT16, SFRP1, WIF1, CSNK1A1, WNT1, PRKACB, PRKX, WNT11, SIAH1, CSNK1G2, PRKACG, CSNK1G1, CTNNB1, CSNK1A1L, FBXW11, WNT10A, GSK3B, PRKACA, CSNK1D, WNT10B, CSNK1E, WNT2, BTRC

Column: pone.0011712.s008.xls-Gene_names-Unnamed_25
Genes (22): FZD8, WNT3A, FZD7, WNT7B, WNT9A, FZD4, DIXDC1, WNT6, WNT8B, FZD6, FZD3, WNT8A, DVL2, WNT9B, AXIN1, WNT5B, WNT3, DVL1, WNT2B, WNT7A, WNT4, WNT5A

Column: pone.0011712.s008.xls-Gene_names-B-cell
Genes (7): IL4, CXCR5, MS4A1, RGS1, CD27, IL10, IL11

Column: pone.0011712.s008.xls-Gene_names-T-cell
Genes (19): IL2, IL10, IL12A, IL12RB1, CD3E, IFNG, CD2, IL18, IL12B, CD86, CD3G, CD1D, IL12RB2, CD3D, IL18R1, CD7, HLA-DRA, CD80, CD4

Column: pone.0011712.s008.xls-Gene_names-Antigen
Genes (6): IL7R, HLA-C, HLA-A, CD1D, LAG3, HLA-DRA

Column: pone.0011712.s008.xls-Gene_names-Complement
Genes (7): C8B, C3, C4A, CR2, CR1, C8A, C2

Column: pone.0011712.s008.xls-Gene_names-ESC
Genes (375): RRP15, COCH, ORC1, PRPF40A, ZIC2, SRSF1, CRABP1, AKIRIN1, PFAS, ARL5B, RBBP8, DNAJB6, ACTN3, INTS13, TMEFF1, FKBP5, CTSC, ECT2, TEAD4, POLR3G, MICB, ZNF398, CSE1L, CHAF1A, DLG3, HMGA1, ZSCAN10, GPC4, AZIN1, SNRPN, PITPNC1, SFRP2, NAA15, ESF1, ESRP1, ERCC6L, DDX21, PCDH1, GINS4, BUB1, NPM3, NPM1, GPR19, CAMKV, BIRC5, EPB41L4B, TDRP, SLC29A1, NOLC1, PIMREG, M6PR, AEN, ANGEL2, PUS1, HOMER1, CRIPTO, TTLL12, CNMD, MED14, CD24, IFITM1, DIAPH2, FGF13, DIDO1, RUVBL1, TRIM22, FUBP1, FGF2, HSPD1, NFE2L3, FABP5, G3BP1, MIS18BP1, MIS18A, SCGB3A2, ZNF195, ATP1A2, AUTS2, RRAS2, CASP3, NTHL1, PLCB3, FZD5, SEMA6A, TMEM177, PRKD3, DMKN, NDUFAF4, GAD1, BUB1B, CDC25A, RPS24, NOC3L, KIF2C, NCAPG2, RARRES2, HPS3, KAT7, SALL4, SERBP1, ACTC1, SPC25, MGME1, NFYB, SLC7A3, MCM4, ST6GAL1, KLHL7, DCLK1, GINS2, TNPO3, PTTG1, LSR, RAB3B, NMRK2, MYO19, MCM7, TCF7L1, RAD51AP1, MGST1, CDCA5, CRMP1, NASP, FGFR1, RAD54B, CHST7, DNMT3A, SSB, JADE1, NLN, NLGN4X, PROM1, ABCE1, MAN2A1, UNG, HAS3, PRIM1, SORL1, ERBB2, NMU, TMX1, GART, PRDM14, ELOVL6, NUDT1, VSNL1, RRM2, USP44, ADA2, GNL3, MCM2, DLGAP5, ADD2, IDO1, GJA1, WDR12, NUP37, MCM3, UGP2, VRTN, RNF138, PRKX, CLDN6, TUBB2B, GPM6B, ITPR3, SLC39A10, CNTNAP2, NODAL, DPPA4, PTPRZ1, FZD7, PNN, RABGAP1L, GDF3, NOP56, DDX18, DSCC1, BCL2L12, L1TD1, TERF1, EXOSC5, LGALS8, PASK, ADAM23, SFRP1, COBL, BRIX1, OLFM1, NTS, PAK1IP1, SRSF7, CCNA2, SNRPA, ACTA1, MCM6, RFC4, TIA1, EGLN3, MCM10, IGF2BP2, TUBB4B, NOL11, FOXO1, GLDC, FRAT2, RFC3, ILF3, G3BP2, NUDT21, PAICS, KIF4A, ICE2, JARID2, KLKB1, EPHA1, RCC2, AMD1, CBS, USP9X, ZNF267, C1QBP, PIM2, EXOSC9, PTPN2, CER1, TRIM24, PPM1B, POU5F1, EPCAM, CHEK2, MRE11, PRIM2, NDC1, AURKB, PLAAT3, ANOS1, MTHFD1, HMGB3, TFAM, PRPS1, LRIG1, SLC13A3, SINHCAF, ADGRG2, SPRY4, FXR1, AASS, FANCL, CYP26A1, RAP1GAP2, HNRNPAB, PSIP1, OIP5, KIF5C, PNISR, ZNF770, MTHFD2, ETV4, MAT2A, PIK3CB, PAK1, HSPA4, NUP107, AP1M2, DHFR, CACHD1, HSPA8, ROBO1, CCNB1, USO1, NCAPH, MDN1, BUB3, CXADR, SYNGR3, LCK, NUDT15, KRT8, SOX2, DDIAS, ZIC3, UTF1, GPR176, SLC16A1, CDT1, TENT5B, SEPHS1, KCNS3, FEN1, BRWD1, LRP8, LIN28A, DNA2, GPRC5B, DSG2, PPP2R1B, GNPTAB, KIFC2, ETV1, SMS, PARP1, FOXD3, MFGE8, MSH2, PARPBP, PIPOX, THEMIS2, ZNF589, POLE2, LEFTY1, LARP7, MAD2L2, DEK, CYP2S1, KPNA2, HELLS, MAK16, PUS7, PMAIP1, CDC6, PDCD2, SCNN1A, SRA1, BOP1, CKMT1A, SIRT1, PRMT3, MTA3, WDHD1, IGF2BP3, LARGE2, HMMR, PODXL, CCAR1, MSH6, DBNDD1, BMPR1A, LYPLA1, GAL, HESX1, ALPL, GABRB3, ABHD17B, SALL2, SALL1, CDC20, DNMT3B, TNNT1, SLC6A8, CRABP2, MCM5, MAP7, PDK1, MAL2, LRRN1, GMNN, SLC38A1, CHEK1, TMPO, EPRS1, OAZ2, GABRA5, CEBPZ, PYCR2, CBX5, PPP2R2B, PLPP1, NOP16, LGR4, CAPRIN2, RCC1L, MRS2, NANOG, MTF2
